Paper: PMC8264798
Gene lists read by software from the paper's tables and supplementary files (Rummagene). Names were converted to human gene symbols, whatever the organism studied; row order is not kept.

Column: Table_4.XLSX-TableS5-mRNA_id; Table_4.XLSX-TableS5-mRNA_symbol
Caption: network was constructed containing 1243 interactions, including 323 mRNAs, 52 miRNAs, and 53 lncRNAs (**Supplementary Table 3**)  Click here for additional data file
Genes (323): ACHE, ACOT7, ACOX3, ACTA2, ACVRL1, ADAMTSL5, ADGRD1, AHNAK2, AKT3, ALDH1A2, ALDH1A3, AMOTL2, ANGPTL2, ANKRD46, ANLN, ANO1, ANO4, AQP1, ARF1, ARHGAP1, ARHGAP20, ARHGAP29, ARHGAP6, ASPN, ASS1, ATP5MC3, AURKA, B3GNT3, B4GALT1, B4GALT6, BAK1, BEND3, BNC2, BRMS1L, BTF3, BZW2, C2CD4A, C7, C9orf152, CACNA2D1, CAMK2N1, CAVIN3, CCBE1, CCDC71L, CCDC80, CCND2, CCNE1, CDC25A, CDC25B, CDC7, CDCA4, CDH11, CDH13, CDKN2B, CDS2, CFL2, CGNL1, CHD7, CHEK1, CKAP2, CLDN1, CLIP2, CLIP3, CLMP, CNPY4, COL12A1, COL15A1, COL4A6, COL5A1, CPED1, CXCL12, CYGB, CYP1B1, CYRIB, DCDC2, DIRAS1, DIXDC1, DLC1, DNAJC10, DOK5, DPYSL2, DST, DTNA, DUSP9, E2F2, ECM1, EDIL3, EDNRA, EEIG1, EFEMP1, EFNB2, ELAPOR1, ELOVL4, EMCN, EPAS1, EPDR1, ESR1, FABP3, FAM110B, FANCA, FAT4, FBXL22, FERMT2, FEZ2, FGF2, FHL1, FOXF1, FOXL2, FOXP2, FRMD6, FYCO1, FYN, GADD45G, GALNT10, GAS1, GDA, GJC1, GRB7, GREB1, GREM1, HDGF, HIC1, HMGA1, HMGA2, HNF1B, HNMT, HOMER2, HSPB7, HSPE1, IGFBP7, INPP5A, INSR, IRS2, ISLR, ITGA8, JAM3, JAZF1, JCAD, JUP, KANK2, KCNE4, KCNK6, KCTD12, KCTD2, KIF18B, KIF23, KIF26A, KLF2, LATS2, LDLRAD4, LHFPL6, LMOD1, LRCH2, LRRK2, LTBP4, MAL2, MAMDC2, MAP1B, MAP7, MAPRE3, MASP1, MB21D2, MEDAG, MEX3A, MGLL, MLPH, MME, MMP2, MOB4, MPRIP, MSN, MSRB3, MYLK, NCAPD2, NCAPG, NCS1, NECAB1, NFASC, NFIC, NFIX, NME4, NMT2, NOVA1, NOVA2, NR2F2, NRK, NRP2, NUAK2, OLFM1, OSBPL3, OSBPL5, OTUD1, P2RX4, PAPPA, PARPBP, PAX9, PBX1, PBX3, PCDH18, PCMTD2, PCNP, PDE7B, PDGFRB, PIK3R1, PIMREG, PIP5K1C, PKIA, PLCD3, PLEKHH1, PLPP1, PLPP5, PMP22, PNMA1, PNMA2, POU3F3, PPL, PPM1F, PPP1R12B, PPP1R18, PPP2R3A, PRDM1, PRDM8, PROS1, PSAT1, PTCH1, PTGER3, PTPRJ, R3HDM1, RAB31, RACGAP1, RAI14, RALB, RBM24, RBMS1, RBPMS, RECK, RERG, RFTN1, RGL1, RIPOR2, RNASE4, RNF43, RORB, RUNDC3B, RUNX1T1, RUSC2, S100A11, S1PR1, S1PR3, SELENOI, SERF2, SESN1, SH3BP4, SHISAL1, SIX4, SLC16A2, SLC25A35, SLC29A2, SLC38A1, SLC6A14, SMIM3, SNAP25, SNRPC, SNRPG, SNX33, SOCS2, SOCS3, SOWAHC, SPEG, SPI1, SPON2, SRPK1, SRPX, STOM, STON1, SUV39H1, SVEP1, SYDE1, SYNE1, TAOK3, TARS2, TBC1D2, TBX3, TCF4, TESMIN, TFPI, THEMIS2, TIAM1, TIMCC, TIMP2, TLR4, TMEM150C, TMEM200A, TMEM245, TMEM43, TNS1, TNXB, TP73, TPPP3, TRIB2, TSC22D3, TSHZ3, TSPAN4, TTK, TUBB6, TXNIP, UBE2B, UBE2C, UBL3, UNG, VCAM1, WNT4, XPO5, ZBTB4, ZBTB46, ZBTB7A, ZCCHC24, ZDHHC1, ZEB1, ZEB2, ZFYVE21, ZNF512, ZNF521
